Paper: PMC11835576
Source: Rummagene, which extracts columns of genes from supplementary tables. Genes are given as human symbols even where the study used another organism, and not in the table's order.

Column: mmc3.xlsx-6-Gingerol_gene-gene_name
Genes (38): LTA4H, POLA1, MMP2, PTGS2, HSD11B1L, BAX, RELA, PPARG, ACHE, HTR1B, SLC6A4, LYPLA1, ADRA1B, HTR1A, SLC6A2, HSD11B1, ESR1, PPARA, CARD9, CHRM1, HSD17B1, BIRC5, ADRB2, PPARD, SLC6A3, CASP3, PTGER1, MMP9, MBLAC1, ESR2, TP53, PTGFR, LYPLA2, PDE3A, ADRB1, ADRA1A, SCN5A, BCL2

Column: mmc3.xlsx-6-Shogaol_gene-gene_name
Genes (20): MBNL3, HTR1A, NR3C2, BAX, FASN, MBNL2, ALOX5, ALOX15, PPARG, BCL2, ALOXE3, DDIT3, BAK1, ALOX15B, RDH8, HTR1B, NR3C1, HSD17B1, MBNL1, FASLG

Column: mmc3.xlsx-Vascular_disease_gene-Gene
Genes (646): DNM2, MYL9, PGPEP1, SPHK2, MT-ND5, IGFBP5, APC, CADM1, FGA, TMSB4X, SRF, P2RX6, F2R, KLK8, APOA5, HPSE, CXCL5, BACE1, LAD1, PDE4D, NOX4, IL17A, SORL1, S100B, CALR, PDE5A, TRAF6, CXADR, HSPA1A, SPG7, OSM, FOSB, PIN1, ARHGAP24, THBS1, ROS1, EFEMP2, LAMP2, SELL, DDOST, AOC2, MTR, IFI27, TGFBR2, KDR, ZGLP1, TMED7, FGF2, PTPN22, NOTCH2, HSPA6, ACKR3, JUND, ABO, C1QTNF1, LONP1, APOH, LOXL1, F5, KRIT1, APOE, PON1, GPR42, DUOX2, F10, IL33, SLPI, EDN1, TET2, MAGI2, AHR, CTSL, KLF5, JUN, ADAM8, MMD, ADA, MMP14, CYP19A1, CAPN1, FGF1, TFEB, PSEN1, AGTR1, PDPN, EGF, HLA-E, MAOA, NR3C2, CTSV, TXN, JUNB, P2RX1, P2RX3, P2RY1, CTLA4, PPARA, MSRA, STIM1, APOB, CDKN1B, C1QL3, NOXA1, PAH, RASA1, STAT5B, NEXN, HIF1A, SLC2A4, DNASE1, CXCR4, SLC12A3, SMUG1, MPRIP, P2RX5, AIF1, NOS1, GCA, ANG, HSPB3, CCR3, CXCR6, FCGR3B, APLN, CLU, GBP1, MRTFA, CRMP1, DKK2, MT-CO2, YWHAZ, ENO2, LPA, HP, HNF1A, MTHFR, FOXC1, ADH1B, APOC3, ABCA4, UTRN, ADAMTS7, TLR9, POU2F3, CCL2, POSTN, PIK3CD, CPB2, GGCT, VWF, PRKCA, RAC1, SCLY, ANXA2, ADCY9, CIB1, HLA-DRB1, ZNRD2, CD36, KCNMA1, DECR1, ACSL1, MPO, NAMPT, VEGFD, CFH, MYLIP, PLA2G2A, SOAT1, NDNF, ARR3, GCG, MYO1E, PPIA, CREG1, S100A1, HDAC5, NDUFV1, DENR, STAT5A, TNFRSF1A, RAB26, FTO, CDKN2A, PTPN1, TRAF3IP2, ACTA2, ALB, NOG, ACP5, ARCN1, COMP, GATA6, MTRR, ANTXR1, PLA2G1B, PTGIR, TREM2, IRF3, CRP, TSLP, IL4, FHL2, HMGCR, DNM1L, FGF21, WDR1, TET3, MARCHF8, EIF3E, ADRA2B, TRPM7, FCGR3A, MRTFB, PPARG, CFP, LIFR, LIF, KRT20, CD274, DCP1B, ADRA1A, ABCC6, ESM1, TICAM2, ITGB2, PIM1, ELF3, IFNA1, SCARA5, COL18A1, BIRC3, VCAN, CCL4L2, CDC20, NOTCH1, CXCL16, DAB2IP, CXCR3, RARRES2, YY1AP1, PIK3CB, PSMD9, IFNA13, LDLR, CYBA, P2RY12, TNF, CTSS, PKN1, UCHL1, RPGR, CXCL13, SOD2, IL6, PROS1, ADGRB1, ECM1, MMP8, MYLK, MTOR, TEK, FURIN, TM7SF2, ANGPT2, PAEP, EPO, CCN1, EDN2, ADAR, CCR7, KEAP1, SORT1, PRKCB, CRB1, IL24, LGALS3BP, DMD, PRKAA2, KLK3, HDAC4, MECOM, BGLAP, VASH1, BHMT, TXNIP, MYOCD, KALRN, RHOA, PKD2, LRP8, PAWR, IFIH1, VKORC1, CAT, DNMT3A, IGF1, ICAM1, LTB4R, PRKAB1, RHO, SSTR4, KLF15, LMNA, DLD, H2AZ1, NOS2, MAPK7, VHL, ABI2, MMP2, CAV1, PRKAR1A, RALBP1, NR1I2, ALOX5, IL1B, LMO7, ADAMTS13, PLAU, S100A4, CCDC88A, HMGA1, WNT5A, NOS3, ACKR5, FAT1, HMOX1, F2RL3, NR3C1, TP73, CCL4, CRH, AOC3, AKT1, FGB, CCL4L1, MOK, FLI1, ENHO, IL1A, TGFB1, PDGFD, BTG3, HMGB1, FLII, P2RX7, FOLR2, DLL4, VTN, CCN2, SH2B3, CBS, PTK2B, TGFA, FLVCR2, HSPA4, SGK1, PDCD6IP, PIK3CG, KDM6B, CDH5, ACE2, ALDH2, SLC6A4, PREP, APLNR, TAL1, LRPPRC, MME, HSPB1, EDNRA, PTGS2, FAM3A, F3, ACVRL1, TMED7-TICAM2, FBLN5, AHSG, KL, OR10A4, NLGN2, VCAM1, RBP4, PIK3CA, FOS, ADM, SOX18, HSP90AA1, THBD, CXCR2, LRP6, CYP2C9, STING1, PRKAA1, SMAD2, TERT, MMRN1, GCH1, SPP1, CSF3, FOXO3, GLP1R, ATOX1, AKR1B1, MGP, ABCG1, PHACTR1, APOA1, REST, ACE, RIPK3, REN, PTPN11, APEX1, AGT, TLR4, IL2, ADM2, TTR, TNFSF13B, LEP, THOC5, PRRT2, CTHRC1, BUB1B, PLA2G7, EFNB3, IL10, OLR1, CRISP2, BRS3, CAPN2, FCN2, ESR1, TRIM13, JAK3, PTEN, CSF2, RENBP, ACTRT1, HBA2, PRDX2, SAMHD1, PF4V1, LPCAT3, APP, SLC5A2, LPAR2, SERPINE1, SERPINA3, BMP4, DCTN6, CD34, KLKB1, PLG, MBL2, NFE2L2, CD28, DUSP5, GABPA, NPPB, CXCL8, DPP4, KLF2, TRPC1, GATA2, IL6ST, PLB1, CD40, G6PD, P2RX4, SELE, COL4A1, IFNG, KCNN4, SMPD1, AGGF1, TLR2, BRCC3, RNF213, PROC, CD59, TNFRSF11A, RGS1, DOCK6, PPARD, FLNA, CYBB, ARF6, LPL, ABCG8, FBN1, PROCR, CD47, TIMP1, UCP2, CETP, TRIM63, SELP, PLA2G6, RAMP2, TRIB2, CCL18, CABIN1, NF1, NR1I3, ARL6IP1, MLXIP, HTRA1, CUL9, ANGPT4, MMP9, AXL, MAOB, GEN1, SUV39H1, ADIPOQ, CXCL10, FSTL1, CTH, PAFAH1B1, PROM1, VDAC1, CXCL12, BCL6, ADA2, CEBPZ, ORAI1, PCSK9, SETD2, PRSS55, HGF, CDC42, CORT, PTX3, NDP, C1QTNF12, TREX1, LIPC, CXCL6, STAT3, NLRP3, LTA, ISYNA1, FBXO32, GZMB, NOTCH3, SYNPO2, FGF23, NR4A1, CHDH, FMR1, TNFRSF11B, MYH14, CD40LG, IL6R, PDGFC, TNFRSF1B, PI3, HSPB2, DDB2, P2RX2, APOM, FGG, EGR1, SH2B2, SPZ1, PTPRB, CAD, SIRT1, CCR5, SMAD4, VEGFA, SETD5, C1QTNF9, WRN, GDF2, DAPK2, CST3, CEACAM1, GNE, GPI, IKBKG, RAF1, FOXM1, BRCA1, CCN3, ATXN1, MMP13, SLC2A1, KLF4, EHMT1, TNC, VPS51, SOCS2, STAT1, HBA1, S1PR2, DKK3, AGER, CYP4F2, CCR2, PPARGC1A, KRT7, ELN, TP53, SCN2A, F7, PDE4A, ANGPT1, GLA, HDAC9, ACTB, LIPG, PLXNA2, SMAD3, VIM, LGALS3, VEGFB, CASP3, AMH, SOST, DCN, S100A8, MAP2K5, NOD1, TGFBR1, S100A9, CASR, NR1H3, EGFL7, ELANE, CBL, F2, DUOX1, TAS2R10, MS4A1, ENTPD1, P2RY2, BGN, MAPT, ENG, FOSL2, DLAT, PNP

Column: mmc3.xlsx-Overlapping_gene-PPARG
Genes (13): PPARA, MMP2, NR3C2, SLC6A4, PTGS2, ESR1, CASP3, PPARD, TP53, NR3C1, ADRA1A, ALOX5, MMP9
